Paper: PMC6382076
Source: Rummagene, which extracts columns of genes from supplementary tables. Genes are given as human symbols even where the study used another organism, and not in the table's order.

Column: v1.xml-Table_1-Gene
Genes (58): TNFSF10 CCL5 DSG2 NAV1 PDCL3 PECR NREP IL2RA ZNF366 RAB7B TSPAN13 AQP9 STAT4 SEL1L3 TNF LTA SOD2 FCER1G ACTA2 CXCR4 TRIM69 TARP NOD2 CDK2 TENT4A MNDA P2RX7 SLC5A6 CCL3L3 ANKRD22 EMP1 GPR160 PABPC4 PITX1 RHOB CCL13 SLA MS4A7 CXCL9 ARHGAP22 FCER1A GBP5 ALOX5AP CCL19 TNFSF4 IRF8 CXCL10 SPRED1 MYLIP TAMALIN C1QC HSD11B1 ITPR1 TIMP1 BID PDE4B PIM2 INSM1

Column: v1.xml-Table_3-Name
Genes (6): GAPDH GBP2 NOD2 IRF8 IRAK2 TLR4
